Paper: PMC11045572
Source: Rummagene, which extracts columns of genes from supplementary tables. Genes are given as human symbols even where the study used another organism, and not in the table's order.

Column: 418_2024_2265_MOESM4_ESM.docx-0-Marker
Genes (5): CD34 CD44 NT5E PTPRC THY1
